Gene lists read by software from the paper's tables and supplementary files (Rummagene). Names were converted to human gene symbols, whatever the organism studied; row order is not kept.

Genes (8): CD19 CD22 CD33 EGFR ERBB2 TF TNFRSF17 TNFRSF8
Column: pharmaceutics-14-01522.nxml--Target_Antigen
Caption: a total of 14 ADC drugs in the world have been approved for listing (**Table 2**)  ADCs on the marketCD33CD30HER2CD22CD79bNectin-4Trop-2BCMAEGFRCD19HER-2TF

Paper: PMC9315807
